Paper: PMC9168240 (part 2 of 4)
Source: Rummagene, which extracts columns of genes from supplementary tables. Genes are given as human symbols even where the study used another organism, and not in the table's order.

Column: Table_1.xls-Sheet1-Unnamed_28
Caption: from the work of Olah et al. (18) More detailed information is listed in **Table S1**  Click here for additional data file
Genes (87): ACY3, ADGRA2, AGR2, AGTR1, AKR1C3, ANXA5, APOL3, APOLD1, ARHGAP17, BHMT2, BIRC3, CCR5, CD247, CD3D, CD69, CD7, CDKN1A, CYP46A1, EVL, FCAR, FRMD4B, FZD2, GPNMB, GPR18, GRAP2, GZMH, GZMM, HAL, HAVCR2, HBEGF, HELLS, HHEX, HPSE, IBSP, IDO1, IGFBP6, IL18RAP, IL7R, ITIH4, ITPR2, KIR2DL1, LAIR2, LAMA4, LAT, LCK, LDLRAD4, LRRN3, LTK, MACF1, MAN1A1, MAP2, MDC1, MGAM, MSR1, MYB, NME8, NUDT9, P2RY14, PAQR7, PCDH11X, PHF1, PLA2G6, PLAC8, POLR2J2, POU6F1, PTN, RAD54B, RBM47, RPL37A, S100A3, SCRG1, SERTM1, SLAMF1, SLAMF8, SLC24A3, SLC5A7, SLIT2, SOCS3, SPN, SPTAN1, TAGLN, TEK, TIPARP, TM4SF1, TNC, TREM2, UGT8

Column: Table_1.xls-Sheet1-Unnamed_29
Caption: from the work of Olah et al. (18) More detailed information is listed in **Table S1**  Click here for additional data file
Genes (89): ACKR1, ADCY1, AGT, APOC1, AQP3, ARID5A, ASGR2, ASPM, ATP1A2, BEST1, BLNK, BLTP1, BTK, CCR6, CD163, CD72, CDH8, CEACAM3, CHI3L2, COL2A1, COL8A2, DCAF7, DSC1, DUSP2, EEF1A2, EPHA3, EZH2, FLT3LG, FZR1, GAS1, GPR171, GZF1, GZMA, GZMK, HLA-DOB, HLA-DQA1, HSPA6, HYDIN, ICOS, IFI44L, IFITM1, IFNG, IFRD1, IGFBP7, IGSF6, IL18RAP, IL2RB, ITGA4, JOSD2, KIR3DL2, KIT, KYNU, LCK, LIMA1, LRRC52, LTA, LYST, MANEA, MS4A3, NOX3, NPL, NUBPL, P2RX7, PAQR5, PAX3, PDE4B, PLTP, PREP, PRR5L, PSD, PTGDS, RASSF8, RPLP2, RPS15, SEMA5B, SGCB, SLC12A8, SMPD3, SRGAP2, STAB1, TBCD, TBXAS1, TEAD4, TRIM28, UNC13C, WFDC1, WHR1, WNT2, ZNF764

Column: Table_1.xls-Sheet1-Unnamed_30
Caption: from the work of Olah et al. (18) More detailed information is listed in **Table S1**  Click here for additional data file
Genes (83): AHI1, ATP1B2, C14orf132, C1QA, CA4, CD163, CD5, CD53, CD86, CDC25C, CDKN2AIP, COL9A3, CRISPLD2, CSPG4, CTLA4, DCSTAMP, DKK3, DNAH5, EBF3, EGR3, EMB, ENG, F13A1, FBXO5, GABPA, GJC3, GNLY, GZMK, GZMM, H4C5, HEPH, HHEX, IGSF6, IKZF4, IL12B, IL2RA, IL2RB, IL2RG, ITGAM, ITK, KIR2DL1, KLK6, KLRB1, L1CAM, LAG3, LEF1, LILRA2, MAF, MAST1, MICAL3, MXD1, MYO15B, MYT1L, NGDN, NKG7, NTRK1, P2RY13, PCOLCE2, PDK4, PDLIM4, POFUT1, PRG2, PRSS23, RBM6, RIC3, RIOK3, RPL35, RPS6, RYR3, SARDH, SESN1, SH3BP2, SLC15A3, SLC16A12, SLC4A4, SLC6A20, SMOC1, ST8SIA1, TAL1, TMEM106C, TNFSF12, USP47, WHAMM

Column: Table_1.xls-Sheet1-Unnamed_31
Caption: from the work of Olah et al. (18) More detailed information is listed in **Table S1**  Click here for additional data file
Genes (83): ABCC4, ABCC9, ADGRG1, APOE, ATAD2, ATP1B1, BCL11A, BEND7, CAMKK2, CCND1, CD160, CD72, CD80, CDC50B, CDC7, CP, CRTAC1, CXCL13, DOCK2, ERBB4, FAT1, FGD2, FGFR1, GHR, GRIA2, GTSE1, GZMB, GZMM, HERPUD1, HLA-DMA, HLA-DOB, HPGDS, HSPA5, ICOS, IL15, IL18RAP, IL2RA, IL2RB, KCNC2, KCNJ8, KDM3A, KIR2DL4, KLRB1, KLRC3, LAMP3, LDHB, LILRA3, LIME1, LTA, MMP12, MORC3, MROH7, MT2A, MYO6, NCF2, NDUFA1, NFIB, ORC1, P2RX1, PDCD1LG2, PGLYRP1, RAB27B, RHOT1, RLBP1, RPL31, RUVBL2, SFRP1, SIK1, SLC29A3, SPATA17, SRPX2, SSTR3, TACSTD2, TGIF1, TLE1, TMEFF2, TNFRSF10C, TNFSF14, TSC22D3, VANGL1, WHR1, ZBTB16, ZFYVE9

Column: Table_1.xls-Sheet1-Unnamed_32
Caption: from the work of Olah et al. (18) More detailed information is listed in **Table S1**  Click here for additional data file
Genes (85): ANK1, ANKRD44, ARGLU1, BACH2, BTG3, CCL13, CCL2, CD1C, CDK1, CEACAM8, CHI3L1, CIITA, CPVL, CRABP1, CSF2RA, CXCR5, DIP2A, DNAH10, DYNLL2, ESR1, FGFR3, G0S2, GATA3, GNG12, GPC3, GRB14, H2AC8, HK3, HLA-DMA, ICOS, IDO1, IFIT1B, IFNGR1, IFT38, IGFBP7, ITGA4, ITK, KCNK3, KIR2DS4, KIR3DS1, KLRC4, KLRD1, KYNU, L3HYPDH, LAIR2, LCK, LDB3, LEF1, LGALS3BP, LILRA2, LILRA3, LILRB2, LTB, LYN, MAP4K1, MZB1, NCAPD3, NCF2, NPTX1, P2RY10, PLA2G7, PMCH, PPM1H, PRG2, RACGAP1, RASGRP3, RBPMS, RENBP, RGS13, RPL32, RRP12, SASH1, SERPING1, SIRPG, SLC27A5, SMAD1, SNX2, TBCC, TRAF3IP3, TRAT1, TREM2, TSPAN6, UBASH3A, ZBTB16, ZNF549

Column: Table_1.xls-Sheet1-Unnamed_33
Caption: from the work of Olah et al. (18) More detailed information is listed in **Table S1**  Click here for additional data file
Genes (80): ACACB, ADAM12, ADARB1, ADH1B, ALDH1L1, APOC1, ASPA, ATG7, CCDC170, CCL17, CD244, CDC25C, CDH4, CKLF, CLEC4E, CRX, CRYAB, CWF19L1, CXCL10, DGKA, DOCK8, DOCK9, ELMO1, ENTPD6, FBP1, FCGR3A, FOXP1, GABRA2, GPC1, GPSM2, GXYLT2, HOXA9, HPGD, IGL, IL7R, INPP4B, IRAK3, KIF5A, KIR3DL2, KIRREL1, KLRD1, KLRG1, LAMP3, LGALS2, LILRB2, LIMS1, LOX, LST1, LY75-CD302, LY9, MAOB, MAP1B, MAP9, NKRF, P2RX5, P2RY13, P2RY14, PILRA, PLA2G7, PLCD4, PPEF1, PPFIBP2, PRC1, PTPRE, R3HDM1, RAB27B, RBM3, RBMS3, RPL3, RRP9, SIGLEC1, SIGLEC5, ST6GAL1, TBXAS1, THADA, TNS1, TRAT1, UBP1, VNN1, YAP1

Column: Table_1.xls-Sheet1-Unnamed_34
Caption: from the work of Olah et al. (18) More detailed information is listed in **Table S1**  Click here for additional data file
Genes (80): ABCD2, ABT1, BAD, CACNA2D2, CCL18, CCR9, CD101, CD300C, CD33, CD37, CD84, CD93, CDC7, CHRNE, CKS1B, CSPG4, CXCR5, CYP4F3, DONSON, DUSP1, F12, FCMR, FHAD1, GIMAP1, GIMAP4, GSTM2, HBZ, HPGD, IL4R, IRAG2, IRF1, ITGAE, ITK, KDM4B, KLF10, KLRB1, KLRF1, KLRK1, LAIR2, LAMA4, LST1, LUM, MAP3K13, MAP4K1, MCAM, MEFV, MORC2, MTURN, NOD2, P2RY14, PASK, PAX7, PDE8B, PIK3IP1, PLA2G7, PPFIBP1, PPP4R3A, PTPN13, RCBTB1, RGS13, RNF113A, ROBO1, RPS3, S1PR5, SCG2, SELPLG, SEMA3D, SH2D1A, SLC12A8, SLC15A3, SLC1A3, SLC35D4, SLC9A9, THADA, TMEM39B, TPI1, TPM1, TPP2, TSPAN17, VTN

Column: Table_1.xls-Sheet1-Unnamed_35
Caption: from the work of Olah et al. (18) More detailed information is listed in **Table S1**  Click here for additional data file
Genes (81): ABCA9, ACSL3, ACTR8, ANKRD12, APOBEC3B, BCAR3, CCL22, CCR7, CD2, CDH23, CENPF, CHD3, CHD9, COL5A3, CREBZF, CRIM1, CST6, CTBS, CX3CR1, DCLRE1C, DEGS1, DHX34, EPS15, ERN1, F13A1, FASLG, FDX1, FRMD5, FZD3, GFRA1, GGACT, GPD1, HES1, HMMR, IGFBP7, IRF8, ISG20, KITLG, KLRB1, KLRC3, KLRK1, LCK, LRFN4, LTB, MAGEH1, MAK, MAP4K2, MDM4, MGAM, MMP12, MMP2, MNDA, MS4A6A, MSN, MYO7A, P2RY2, PARD6G, PDCD1, PDK1, PLA1A, PPP1R16B, PTPRZ1, QRSL1, RGS5, RHEB, RPL7, S100A10, SCG2, SKA1, SLC12A8, ST8SIA1, STAB1, TBC1D9, TCF19, TCTN2, TENT5A, TLR8, TMEM259, TMEM278, UBAP2, ZBBX

Column: Table_1.xls-Sheet1-Unnamed_36
Caption: from the work of Olah et al. (18) More detailed information is listed in **Table S1**  Click here for additional data file
Genes (80): AATF, AGGF1, AK9, ALPL, ANK2, ASAH1, B3GAT1, B3GNT5, BIRC5, BNC2, CA4, CAMK2A, CAMLG, CBLL1, CCBE1, CD1B, CD248, CD3G, CDC42, CEP68, CLDN11, CUEDC2, DHFR, DTNB, EHD4, ELL, ENPP2, FBLN1, FCER2, FMO5, FPR3, GPR19, GSAP, HEXB, ITK, KLRC3, KLRD1, KMT2E, LAG3, LCK, LGMN, LILRA4, LMOD1, MAP9, MEFV, MN1, MS4A4A, MS4A6A, MSC, MT1E, OAS3, PADI4, PNOC, PRF1, PRMT2, PTGDR, PTGIR, PTGS1, PTMA, PTPRCAP, RAPGEF5, RASGEF1B, RCOR3, ROPN1B, RPL8, RUBCNL, RUNX2, SCN9A, SESTD1, SH2D1A, SH3BGR, SRGAP2B, STAP1, STXBP6, SUSD5, TMEM117, TNFRSF4, TREM2, TRIM9, VCAN

Column: Table_1.xls-Sheet1-Unnamed_37
Caption: from the work of Olah et al. (18) More detailed information is listed in **Table S1**  Click here for additional data file
Genes (80): AGAP2, AK2, BMI1, C1orf56, CARHSP1, CD1E, CD5, CEACAM8, COX10, CXCL2, CXCL9, DCX, EFNB3, ELMO1, EPN2, EVI5, FASLG, FCAR, FLI1, FLYWCH2, FPR1, GAPDH, GJC1, GJC3, GPCPD1, H2AC25, HAMP, HLA-DQA1, HTR3A, ICA1, IGFBP5, IL16, IL18R1, IL7, KCNJ3, KIF11, KLRC4, KLRF1, LAG3, LAT, LEF1, LGMN, LUZP4, MAF, MAN1C1, MGAM, NCF2, NNMT, NR4A2, NR4A3, OLFML3, P2RY12, PDE6C, PPP1R2, PRRT2, PSD3, PVRIG, RAB27A, RASGRP2, RASGRP3, RASSF4, RELN, RFX4, RGS4, RGS9, SGMS1, SLAMF8, SLC25A37, SLC6A8, STXBP6, TEC, TLCD1, TNIP3, TREM2, TTC21A, TXK, UPP1, USP54, WNT5B, WSCD1

Column: Table_1.xls-Sheet1-Unnamed_38
Caption: from the work of Olah et al. (18) More detailed information is listed in **Table S1**  Click here for additional data file
Genes (80): ALDH1B1, AMZ2, ATP5F1E, B3GALT1, BST2, CCDC146, CCR8, CD28, CD63, CD86, CD93, CDCA3, CDK16, CDO1, COBLL1, CTSB, DEFB1, EMP1, FFAR2, GAP43, GJC2, HELLS, HLF, HSP90AB1, ICOS, IGLL1, IL1B, IRF8, KLRD1, KLRK1, LAMA4, LCK, LIME1, LMNB1, LMTK1, LRRC4C, LTB, MC4R, MFGE8, MMP19, MMP25, MPO, MS4A3, NCF4, NCOR2, NFE2, NID1, NWD1, OXTR, PDCD1LG2, PHF20L1, PKD2L2, POLR2J3, PSMD3, RABGGTA, REN, RGS1, RGS12, RGS5, RNASE4, RSAD2, SCN3A, SEC14L2, SELL, SELPLG, SH3TC1, SLC15A3, SLC50A1, SLC7A1, SLC7A6, SON, SPATS2L, SRGN, ST6GAL1, TBX21, TLE5, TPSAB1, TRMO, TSPAN15, ZFP36L2

Column: Table_1.xls-Sheet1-Unnamed_39
Caption: from the work of Olah et al. (18) More detailed information is listed in **Table S1**  Click here for additional data file
Genes (81): ABCB7, ABHD3, ACACB, ARHGAP15, ARHGEF15, ARMC1, BIN1, CAV1, CEBPD, CELF2, CGRRF1, CLIC2, CNTN2, COCH, COL5A2, CTLA4, CYBB, DDR2, DOCK1, ENTPD1, ESAM, FYB1, GCC1, GIMAP6, GJC1, GPR37L1, H4C12, HAUS3, HELLS, KCNE4, KHDRBS2, KIAA2012, KLF9, KLRF1, LAG3, LCK, LHCGR, LILRB4, LIMA1, LRCH1, LRFN2, LTB, LY86, LYN, LYVE1, MAD2L1, MAP4K1, MNDA, MPEG1, MYO1F, NCDN, NCR1, NFKB1, NLRP3, NR0B1, NT5E, NUP188, PDE4B, PISD, PKMYT1, PLA1A, PLAT, PLEKHG3, PRMT2, QRSL1, RGS13, RPL26, RUBCNL, SERGEF, SIAH1, SIGLEC1, SLC6A8, SPARCL1, TKTL1, TMEM255A, TMPRSS4, TPO, TRAT1, TRPC3, TSC22D3, UBE2L6

Column: Table_1.xls-Sheet1-Unnamed_40
Caption: from the work of Olah et al. (18) More detailed information is listed in **Table S1**  Click here for additional data file
Genes (77): ABCD2, ACACB, ACAP2, ADAM12, ADARB2, ARPC2, C21orf58, CD68, CORT, CREBZF, CTXN1, CXCL9, DIABLO, DMD, DOCK2, EEF1B2, ELOVL5, ERMN, FLRT3, FPR3, FRMD4A, GLI3, GOLGA1, GOLGA4, HAMP, HBB, HOXA5, IL21R, INPP5D, ITM2B, KCNIP3, KIF9, KLRK1, KRT13, LAT, LILRB2, LTA, LTB, LY9, LYPD6, MAP3K1, MB, MBL2, MCM4, MEP1A, MSR1, MX2, MXD1, MYO1B, NCR1, NKG7, NOD2, NOS3, NPAT, OMD, P2RY12, P2RY14, PCBD1, PDGFRB, PLA2G7, PRF1, PTTG1, RBPJ, REPS2, RFX2, SERPINE1, SH2D1A, SLAMF1, SLC15A2, SOX9, SPATA13, STK39, TNFRSF9, TREM2, UBASH3A, VSIG4, WASL

Column: Table_1.xls-Sheet1-Unnamed_41
Caption: from the work of Olah et al. (18) More detailed information is listed in **Table S1**  Click here for additional data file
Genes (67): AAK1, ABR, ACSL6, ADIPOR1, AMBN, ANKRD44, ARHGDIG, ARPC5L, B2M, BMPR1B, DDX60, DOCK3, EBI3, ELP3, FAM20C, FOXJ1, HMOX2, HOXA7, HRH4, IL12RB2, KCNH7, KIF20A, LAG3, LCK, LPCAT2, LRRC7, LTB, LY6H, LY86, LY9, MAFB, MAGEA11, MCM5, MECOM, MICAL2, MICAL3, MMP12, MXI1, MYH11, NCF2, NCR1, NKG7, NME8, NOX4, NPAS1, ORC6, P2RY13, PCNT, PEX5L, PHLDA1, PRKG2, PRR15, PTGIR, RAB1A, RGS1, RPS23, SIGLEC1, SIK1, SIRPG, SLC15A3, SLC35F1, SLC38A11, SLC39A6, TCEAL9, TRAT1, WDR90, YWHAH

Column: Table_1.xls-Sheet1-Unnamed_42
Caption: from the work of Olah et al. (18) More detailed information is listed in **Table S1**  Click here for additional data file
Genes (69): ABI3, ACAP1, ACY3, AGFG1, AGK, APOBEC1, ARPP19, BCAS2, CEP112, COMT, CSF3R, DSC2, EEF1D, EIF4E, EMCN, FYB1, GSAP, HMOX1, HOXA9, LCK, LEF1, LGI3, LILRA1, MAGEC2, MAP4K1, MBD4, MBL2, MGAT2, MKI67, MS4A1, NBL1, NEIL3, NFE2, NMRK1, NOTCH3, NRIP1, NTN3, P2RY13, PADI4, PBXIP1, PCOLCE, PDE3A, PFN2, PLAC8, PLEKHF1, RASSF4, RGS13, RIC8A, RNPS1, RPS25, S100A4, S1PR3, SIRPG, SLC2A6, SLC4A4, SNRPN, SOX9, SPAG4, SPDEF, TCF7, TIGIT, TOX, TRAT1, TREM2, TTC39B, TTN, USP39, VSIG4, WWC1

Column: Table_1.xls-Sheet1-Unnamed_43
Caption: from the work of Olah et al. (18) More detailed information is listed in **Table S1**  Click here for additional data file
Genes (62): ABL2, ACBD4, ADAP1, ALG13, APOE, ARSB, ASCC1, ASL, ASS1, CACNG4, CFD, COBLL1, CSF2RA, DACT1, DRC12, DSC3, EIF1, ETS1, FZD2, GATA3, HMGB1, HOXA10, HRH3, IL17RA, LEF1, LILRA2, LRIG1, MAP9, MGAT5B, MMP1, MS4A1, MYBL2, MYL1, MYLIP, NCOR2, NCR3, NFE2L2, NHSL2, P2RY13, PARP14, PCDHA5, PCOLCE, PHEX, PLA2G7, PLAT, PLEKHG3, PPP1R14A, PRF1, PTGER2, PURA, RASGEF1A, RSAD2, SACM1L, SDS, SH2D1A, SLC6A20, SLC7A10, SOCS1, SPOCK2, TTLL5, UBASH3A, ZFP36L1

Column: Table_1.xls-Sheet1-Unnamed_44
Caption: from the work of Olah et al. (18) More detailed information is listed in **Table S1**  Click here for additional data file
Genes (67): AIF1, AMZ2, ANXA2, APBB1, ARL6IP5, ASXL2, CA5B, CAMK2N1, CD84, CNIH3, COXFA4, CYTH3, DSG3, EVI2A, FCER1G, FRZB, GPR34, HCRTR2, HSPB8, HTR2B, IKZF2, LILRB2, LIME1, MSI2, MTRF1, MYBL1, MYLK, NID1, NKG7, NMBR, NPAS3, NPC2, NUP205, OLFML3, P2RY14, PASK, PDE1C, PLAC8, PLCH2, PLCL1, PLTP, PNPLA3, POU2AF1, PRF1, PRR5L, PTCH2, PTGIS, PTPRCAP, RASSF9, RBM39, RPL11, RRP12, S100A8, SH3BGRL, SIGLEC1, SLCO2B1, SPAG16, ST8SIA1, TBCC, TGM5, TLR7, TMEM255A, TPM1, TRAT1, TSSK6, VEGFA, WARS1

Column: Table_1.xls-Sheet1-Unnamed_45
Caption: from the work of Olah et al. (18) More detailed information is listed in **Table S1**  Click here for additional data file
Genes (61): AKAP13, ANKRD11, ARFRP1, ATG5, CD27, CEPT1, E2F5, FAT3, FOXJ2, FXYD5, GFRA1, GHR, HK3, HMMR, INPP5D, INPP5J, LAMC1, LTB, MED13L, MYBL2, NDUFS5, NINJ1, NPIPB15, OSM, P2RX5, PADI4, PATL2, PDCD1, PDE1B, PDGFRA, PDGFRB, PLCB2, PMCH, POU2AF1, PPP2CA, PTGDR, RASA3, RHOF, RORA, RPS24, S100A12, SAMSN1, SEMA3A, SERPINB9, SEZ6, SLC15A3, SLC38A11, SLC39A14, SLC7A5, SNED1, SPP1, TCF7, TGFBR2, TLR8, TMEM156, TNFAIP6, TTC29, ZBTB32, ZEB2, ZFP36L2, ZNF394

Column: Table_1.xls-Sheet1-Unnamed_46
Caption: from the work of Olah et al. (18) More detailed information is listed in **Table S1**  Click here for additional data file
Genes (63): ACHE, AKAP8, AMPH, ANGPT1, APBB1IP, APOD, ARPC5L, ATP8B4, ATXN7, CCR9, CD160, CD33, COL23A1, CRTAM, CYCS, DAW1, DOCK4, DOCK8, ELAVL2, FCGR2A, FMN1, GLI2, HTRA2, IFITM1, KIF5C, LAX1, LY9, MMP25, MSL3, NEK2, OAS1, OMG, P2RX5, P2RY14, PADI2, PDE3B, PDGFRA, PGLYRP1, PNRC2, PRF1, PRRX1, PTGIR, PTPRCAP, PVRIG, RASGRP2, RGS1, RPS17, SEMA3C, SIGLEC7, SLC15A3, SLC2A6, SMPD3, SNRPD1, SON, SP140, TF, TNFAIP6, TNFRSF17, TNFRSF4, TPPP3, TREM2, UBE2T, ZNF24

Column: Table_1.xls-Sheet1-Unnamed_47
Caption: from the work of Olah et al. (18) More detailed information is listed in **Table S1**  Click here for additional data file
Genes (62): AAK1, ALCAM, ALPK2, ANKS1A, ASPN, ASTE1, AURKA, B3GALT2, BANK1, BMS1, CCDC34, COL23A1, CSF1R, CTLA4, DIDO1, ELF5, ERV3-1, FBXL15, GREM1, IGF1, JDP2, KANK1, LEF1, LPAR1, MAP4K1, MTMR3, NCOR2, NUSAP1, P3H2, PLEKHG3, PLK3, PNOC, PRR5L, PTPRG, PVRIG, RBM25, RCAN3, RGS1, RIN2, ROBO2, RPL35A, SCN9A, SIGLEC6, SKI, SLAMF8, SLCO5A1, SMPDL3B, ST3GAL6, ST6GALNAC2, SUN2, SUPV3L1, TCL1A, TLR2, TNFRSF1B, TNIP3, TOX3, TYROBP, UBASH3A, UGT2B17, VMP1, WDHD1, WRAP53

Column: Table_1.xls-Sheet1-Unnamed_48
Caption: from the work of Olah et al. (18) More detailed information is listed in **Table S1**  Click here for additional data file
Genes (56): ACAP1, ALDH1A2, ANXA1, ATP1A2, BAD, BARD1, BCO2, CABIN1, CCND1, CLIC1, DONSON, EN1, GP2, GTSE1, GZMA, HPGD, IGFBP7, IL6, IRF8, KLF6, LDHA, MAP9, MS4A4A, NFYA, PARP9, PCSK5, PIM3, PSG2, PSMB9, PTGDR, PTPRCAP, QPCT, RBM34, RCAN3, RCN3, RPL10L, RPL27, S1PR5, SH2D1A, SIRPG, SNX25, SON, SRGN, ST3GAL6, SUSD6, TCL1B, TLR7, TMEM150A, TRAF1, TRAT1, TRIM59, TRPM4, VILL, WDR18, ZBP1, ZFYVE1

Column: Table_1.xls-Sheet1-Unnamed_49
Caption: from the work of Olah et al. (18) More detailed information is listed in **Table S1**  Click here for additional data file
Genes (54): ACP5, ADAT1, ALOX15, AP1G1, ARHGAP19, BRD2, BST2, BUB1, C3AR1, CASP8, CBY1, CCND1, CD9, CENPU, CIMIP4, ECHDC1, EPHB3, FCGBP, FYB1, GINS2, GRIA2, HAPLN2, IFNG, ISLR2, ITGA7, MBOAT1, NCR3, NMI, OPN3, PRF1, PTGER2, PTGS2, PTPN7, PTPRCAP, RALGPS2, RAMP2, REPS2, RPS15A, RYR1, S100A8, SERTAD1, SH2D1A, SIRPG, SLIT3, TLR7, TLR8, TMEM255A, TREML2, TSPYL1, VCAN, WNT7A, ZNF165, ZNF397, ZNF90

Column: Table_1.xls-Sheet1-Unnamed_50
Caption: from the work of Olah et al. (18) More detailed information is listed in **Table S1**  Click here for additional data file
Genes (55): ADCYAP1R1, AKAP5, ALOX15B, APAF1, ARLN, C1orf174, CCL1, CD226, CD38, CLK1, CTSH, DOCK10, EYA2, FBXO21, FCER1G, GSTT1, H3C1, HSPG2, KIFC1, LAG3, LAMA2, LGMN, LIPA, LRRC75A, MATN4, NKG7, NTN1, NUP58, P2RY13, PLK1, PLLP, POP5, PROS1, PTPRCAP, RALGPS2, RASGRP2, RNF13, RNF213, RPH3A, RPS13, S100A12, SEC31B, SH2D1A, SIT1, SLAMF7, SLC7A10, SPARC, TBX21, TNFAIP6, TRPM6, TSHB, UPK3A, ZAP70, ZNF532, ZNG1E

Column: Table_1.xls-Sheet1-Unnamed_51
Caption: from the work of Olah et al. (18) More detailed information is listed in **Table S1**  Click here for additional data file
Genes (42): ACVRL1, AK1, APBB3, APOC3, BCL2A1, CCL4, CD247, CD70, CRISPLD1, DOK5, FABP7, FNBP4, H4C6, HGD, ITPR2, LDHA, LEP, OPTN, PGLYRP1, PHACTR2, PIK3IP1, PIMREG, PLS1, PRKCB, PVRIG, RAPGEF6, RASGRP2, RCN3, SELPLG, SIK1, SIRPG, SKAP1, SPOCK1, STEAP4, SV2B, TCF7, TEP1, TNFRSF11A, VNN1, VPREB3, ZNF222, ZNF521

Column: Table_1.xls-Sheet1-Unnamed_52
Caption: from the work of Olah et al. (18) More detailed information is listed in **Table S1**  Click here for additional data file
Genes (42): ABCD1, AKAP3, ARF5, ARL8B, CCNF, CCR5, CD24, CD247, CD27, CD34, CRTAM, CSF2, ERCC6L, FAT2, FRAT2, HMGCS2, HTR1A, LPL, MAL, NUDCD3, PRF1, PTEN, PTPRM, RNMT, S1PR5, SELL, SH2D1A, SIT1, ST8SIA1, SUCLA2, SYTL2, TLR2, TNFRSF17, TNFRSF4, TOX, TSPAN2, USP11, USP24, VNN2, YLPM1, ZEB1, ZNF324

Column: Table_1.xls-Sheet1-Unnamed_53
Caption: from the work of Olah et al. (18) More detailed information is listed in **Table S1**  Click here for additional data file
Genes (41): ABCB1, ABI1, ALK, ARL8B, BCL2L11, BEX1, BUD31, C1QB, CCL5, CCR1, CCR2, CD28, CD40, CDKN2AIP, CIAPIN1, DPP4, FAM171A1, FOXA1, LAYN, LEPROTL1, MAB21L1, ME1, NCAPG2, PTGDR, PTGDS, PTX3, RGS10, RMND5A, SH2D1A, SIK1, SIRPG, SLC12A1, STK24, SULF2, TCF7, TLR8, TNFAIP6, TRAT1, TREM2, TRIB2, ZNF354A

Column: Table_1.xls-Sheet1-Unnamed_54
Caption: from the work of Olah et al. (18) More detailed information is listed in **Table S1**  Click here for additional data file
Genes (38): ABTB2, ANAPC5, ARNT, BCL2L13, C1QC, CAMK1D, CCL8, CCR3, CD3E, CEP55, CGNL1, COQ10B, FCHSD2, GOLGA7B, GPR52, HOXB6, HSPA4L, ICOS, IL12RB2, ITIH4, MAOA, NCOR2, PDXP, PTPRC, PTPRCAP, PYGL, RGS2, SCG2, SDF2, SIT1, SLC12A1, SOCS1, SP140, TNFAIP6, TRAF3IP3, TRPV2, TSHR, TTC38

Column: Table_1.xls-Sheet1-Unnamed_55
Caption: from the work of Olah et al. (18) More detailed information is listed in **Table S1**  Click here for additional data file
Genes (38): ACADVL, ACRV1, ADAM12, ANKRD55, ARHGAP22, ATG3, CA6, CACNB1, CCL13, CD101, CD5, CTSW, DKK1, ERICH1, FANCI, FCGR2C, FKBP1A, HACL1, HPN, IL22, LMO1, MATN2, NOSTRIN, PGK1, PTPRCAP, PVRIG, RPS6, SH3D19, SKAP1, SLC12A1, SPIB, TBX21, TENM2, TNFRSF10C, TRAT1, TXK, UBASH3A, ZNHIT3

Column: Table_1.xls-Sheet1-Unnamed_56
Caption: from the work of Olah et al. (18) More detailed information is listed in **Table S1**  Click here for additional data file
Genes (36): ACADSB, ACP2, ACTN2, ARHGAP15, ATP6V0D1, BCAT1, CAMK1G, CCL18, CD2, CD6, FCGR2B, FOXC1, GET1-SH3BGR, HJURP, IL4I1, JAM3, LRRN3, LY75, MEOX1, MTHFD1, NDUFS2, PNCK, RASA3, RNF7, SH3KBP1, SIRPG, SLC19A1, SPOCK2, STAP1, TNFRSF17, TNFSF14, TNR, TREM1, TSPAN9, UBASH3A, ZAP70

Column: Table_1.xls-Sheet1-Unnamed_57
Caption: from the work of Olah et al. (18) More detailed information is listed in **Table S1**  Click here for additional data file
Genes (37): ACSM5, ADAM20, APOD, AR, ATF7IP, AZIN1, BDNF, CCDC81, CCL19, CD244, CD7, DR1, EPN2, FCGR2A, FOXD1, GALM, IRGM, JOSD1, MCM10, MEOX2, MSC, PAQR5, POLR3E, S100B, SIAH3, SPAG9, SPSB1, SSX1, TCL1A, TMEM156, TNF, TREML2, TSHR, VAT1L, VNN2, ZBTB10, ZNF135

Column: Table_1.xls-Sheet1-Unnamed_58
Caption: from the work of Olah et al. (18) More detailed information is listed in **Table S1**  Click here for additional data file
Genes (39): AAK1, ACTR10, ADAM21, APOL3, ATP9A, ATXN7, BCAS2, BCL10, CCL19, CD300A, CDK1, CSF1, CXCL11, DEPDC1, FBXW4, FOXI1, GPR17, IRGM, ITGBL1, KCNJ3, KCNJ9, MFAP4, NALF1, NCOR2, NHSL2, PROS1, S100A3, SELL, SH2D1A, SPARC, TNFRSF13B, TREM1, TXK, UGT1A8, USP36, VNN1, ZAP70, ZNF200, ZNF442

Column: Table_1.xls-Sheet1-Unnamed_59
Caption: from the work of Olah et al. (18) More detailed information is listed in **Table S1**  Click here for additional data file
Genes (37): ABCD2, ACTR2, ADAM30, BAG3, BCL11B, BCL2L11, BRSK2, BTG3, CCL23, CD40LG, CDK10, DDX31, FIP1L1, FIRRM, FN1, ICOS, MME, MYOM1, NFKBIZ, OCRL, ODF2L, P2RY12, PEG10, RHOB, RPP38, S100A6, SELL, SIRPG, ST6GALNAC3, TNFRSF17, TRAT1, TRIM25, VNN2, VPREB3, WIPF1, ZAP70, ZBTB10

Column: Table_1.xls-Sheet1-Unnamed_60
Caption: from the work of Olah et al. (18) More detailed information is listed in **Table S1**  Click here for additional data file
Genes (31): ABCF1, ACTR3, ADAMTS12, AFF3, ASPA, BEST1, BMPR1A, CCL24, CD96, CENPN, CEPT1, CGRRF1, CX3CR1, ELP4, ENTR1, FKBP11, GGPS1, KCTD1, NFASC, PIEZO2, PPP2R2B, QKI, SAMSN1, SLAMF1, SLCO1C1, SLCO4A1, SLTM, TCF7, TRAF4, UBE2B, ZNF286A

Column: Table_1.xls-Sheet1-Unnamed_61
Caption: from the work of Olah et al. (18) More detailed information is listed in **Table S1**  Click here for additional data file
Genes (32): ABCF3, ADAMDEC1, ADAMTS5, ADAMTS8, BAG3, BNIP2, BTN2A1, CCL8, CDC123, CFAP410, CHMP7, DCBLD2, DGKI, GIPR, GPR65, HIPK1, ID4, JMJD6, LPIN1, LRP2, MEGF11, MT1M, NCF1, NCOR2, PBK, POPDC3, RTP4, SLC22A8, TNFRSF1B, TPI1, VPREB3, WDFY3

Column: Table_1.xls-Sheet1-Unnamed_62
Caption: from the work of Olah et al. (18) More detailed information is listed in **Table S1**  Click here for additional data file
Genes (31): ABT1, ADARB2, ADCK2, ARHGEF9, ATXN7L1, BPI, C1QA, CCR2, CDC25C, CFAP298, CLC, CLEC7A, COG2, CREM, DOK5, GALNTL6, HS6ST3, KIF15, MAPT, MYH11, PCDH15, PTPRB, RRP8, SGK1, SLC7A8, TRAT1, TUBGCP3, TYR, UBASH3A, WWP2, ZBTB32

Column: Table_1.xls-Sheet1-Unnamed_63
Caption: from the work of Olah et al. (18) More detailed information is listed in **Table S1**  Click here for additional data file
Genes (30): ACADVL, ADCY2, ADCY3, BRINP3, BTAF1, C19orf53, CAMSAP1, CCR7, CD3E, CDC5L, CIAPIN1, DCUN1D2, DUSP5, GOLGA4, HACD4, IFT38, MATN3, MFSD2A, NTRK2, PARM1, PRDM1, SLITRK2, TAP1, TRAF3IP3, TRIM2, TTC39C, TYROBP, UBASH3A, UTP20, ZAP70

Column: Table_1.xls-Sheet1-Unnamed_64
Caption: from the work of Olah et al. (18) More detailed information is listed in **Table S1**  Click here for additional data file
Genes (31): ACAP2, ACTR1B, ACTR3B, ADCY8, ADO, BTK, CASP8, CD1A, CDK1, COPS7B, DPP8, EGFL6, GPATCH8, GYG1, KCTD14, MBOAT2, MYH7B, OGN, PKM, PTPRC, PYGL, SCGB2A1, SEMA3D, SETD2, SYNM, TCL1A, TJP2, VWF, WARS1, ZAP70, ZFP36L2

Column: Table_1.xls-Sheet1-Unnamed_65
Caption: from the work of Olah et al. (18) More detailed information is listed in **Table S1**  Click here for additional data file
Genes (30): ADAT1, ADGRG6, ADRA2B, AFF2, APAF1, ASPHD2, C3AR1, CACNA2D1, CCDC25, CCR4, CD1C, CENPA, COQ6, CTSS, DUSP4, FOLH1, FSCN1, GRIK4, HBEGF, HNRNPU, IFITM1, IL21R, OXTR, PBXIP1, PLA2G7, PPFIBP1, SCGB2A2, SLC17A6, SLITRK1, VNN2

Column: Table_1.xls-Sheet1-Unnamed_66
Caption: from the work of Olah et al. (18) More detailed information is listed in **Table S1**  Click here for additional data file
Genes (28): AFG3L2, AFM, AHCTF1, BTN2A1, CALCOCO2, CCR6, CD14, CD209, CD24, CPAP, CRLF3, DOK7, FOLR1, GTF3C1, LRP8, MED31, MSMB, PCK1, POLR3E, PSTPIP1, S100B, SLC16A1, SNX22, SORBS2, SPC25, TGFB1I1, TRAT1, ZBED2

Column: Table_1.xls-Sheet1-Unnamed_67
Caption: from the work of Olah et al. (18) More detailed information is listed in **Table S1**  Click here for additional data file
Genes (30): AGGF1, AGXT, CAMKK2, CBL, CCR7, CD2, CD2AP, CDC37L1, CENPN, CPXM1, CTLA4, CTSB, GZMH, HEY2, IGFLR1, MBNL1, MUC1, NPL, PDE1A, PLXDC1, PRNP, RAD21, SERPINE2, SGCB, SGMS1, SMAD6, SS18L2, TGFB2, UBASH3A, ZNF536

Column: Table_1.xls-Sheet1-Unnamed_68
Caption: from the work of Olah et al. (18) More detailed information is listed in **Table S1**  Click here for additional data file
Genes (30): AGPS, AHDC1, AIRE, CAPN2, CCR8, CD3G, CD80, CDK5RAP1, CEP55, CIRSR, CRIM1, CTSW, DZIP1, GALC, GGNBP2, GZMM, LCP2, MAF, MYB, PDE2A, PID1, PRAME, PTPRM, RFC3, RGS5, RUNX3, SFPQ, TGFBI, UBE2F, ZAP70

Column: Table_1.xls-Sheet1-Unnamed_69
Caption: from the work of Olah et al. (18) More detailed information is listed in **Table S1**  Click here for additional data file
Genes (29): AICDA, AKR7A2, ALDH5A1, ALKBH4, CAPN3, CD2, CD247, CD9, CEACAM6, CHEK1, CUBN, DDX3X, G0S2, GDAP2, HELZ, ID3, KDR, KHDRBS2, MKNK1, PDK4, PLCB1, PRIMA1, RFC4, TGM2, TMEM119, TPP2, TSPAN12, VNN2, WDR82

Column: Table_1.xls-Sheet1-Unnamed_70
Caption: from the work of Olah et al. (18) More detailed information is listed in **Table S1**  Click here for additional data file
Genes (29): AIPL1, ALCAM, AMBRA1, B3GAT1, BMP2K, CAPNS1, CD27, CD2BP2, CD3G, CD7, CELA2A, CHMP4A, CPLX2, CUL1, DDX24, GPR27, HIPK1, MAGI1, MCF2L, NDFIP1, NELL2, NEU4, OFD1, PLA2G2A, RRM2, TMEM71, TRIM29, VIM, WWTR1

Column: Table_1.xls-Sheet1-Unnamed_71
Caption: from the work of Olah et al. (18) More detailed information is listed in **Table S1**  Click here for additional data file
Genes (29): AKAP6, ALDH9A1, APC2, CARS2, CD28, CD8A, CDH5, CEP350, CIAO1, CSF1R, CTSD, DDX31, DNAJC28, GSPT2, H3C1, HERC1, HERC3, IL32, MED18, N4BP3, NCALD, NCAPG, NFKBIA, NOVA1, PLIN1, RAP1GAP, TMEM41B, USP36, WLS

Column: Table_1.xls-Sheet1-Unnamed_72
Caption: from the work of Olah et al. (18) More detailed information is listed in **Table S1**  Click here for additional data file
Genes (28): AKAP8L, ALG9, ANGEL2, CA2, CASP5, CD19, CD4, CD8B, CLEC10A, CLIC1, CLIC5, DDX50, FOSL1, FXYD1, GABRE, GRM8, HNRNPL, IP6K1, ITGB5, NAV1, NPY1R, PCIF1, PCSK2, RBM19, RSU1, STAT3, STIL, STN1

Column: Table_1.xls-Sheet1-Unnamed_73
Caption: from the work of Olah et al. (18) More detailed information is listed in **Table S1**  Click here for additional data file
Genes (28): ALK, ALOX15B, ARAF, BST2, CASP8, CAST, CCR9, CD19, CD48, CLPP, CSHL1, DIDO1, DUSP6, EDEM2, GABRP, GPX8, IFNG, KSR1, LBH, LSR, MERTK, MS4A1, MS4A5, POPDC1, PPARG, SKP2, TPGS2, TRAF4
